Paper: PMC9325671
Gene lists read by software from the paper's tables and supplementary files (Rummagene). Names were converted to human gene symbols, whatever the organism studied; row order is not kept.

Column: 43018_2022_389_MOESM34_ESM.xlsx-ED_Fig_10e-ED_Fig_10e
Genes (189): MANF, LARP1B, LRP1, PON2, CNTNAP1, CHPF, VTI1A, MRFAP1, CHCHD6, CALU, CNPY2, CCND1, BACC1, GLT8D1, LGALS3, HLA-A, P3H3, ITIH2, COL12A1, HSPA13, TBL2, FKBP10, NRP1, ASPH, TNIP1, POFUT2, C3, FKBP2, PLAT, CLCC1, TMBIM6, XXYLT1, CHMP7, UACA, PLAU, CEMIP2, IL6, FRMD4A, CHID1, GOLM1, B2M, NUCB2, ZNF217, IL1A, RND3, TNFRSF10A, SDCBP, PEX11B, MET, TDO2, CAVIN2, ATP5PF, RCN3, SIL1, POFUT1, WLS, GSPT2, PPP2CB, SPARC, HBA1, CLMP, SLC16A6, CHAF1B, MYO10, TUBA8, PTK7, NUCB1, SLC12A2, FOSB, UBE2E1, POGLUT1, CD82, ATF1, TMEM59, TTC38, OSBP2, MICAL2, ADGRF5, DNAJC10, SIRT1, CRTAP, COX7A2, SLC9A7, PARP2, AMIGO2, P3H2, EDIL3, F5, SMTN, ZNHIT6, CD109, OS9, FKBP9, COL6A2, SLC5A3, HMOX1, SUMF2, APOB, GLG1, SOAT1, ADPGK, VPS33B, PROCR, COL1A1, SCAF1, THBD, ITGA5, GOLIM4, UBE2E2, GJA1, ITGB3, CHMP1A, LGALS8, CEP170B, IFIT3, CDS2, P4HTM, CENPF, LRP10, MGAT2, ZMYM3, LAMB1, MINPP1, P4HA2, TGFBR1, ANKH, MTA1, SUMF1, EFEMP1, IL6ST, CDC23, SDF4, SLC39A14, SLC38A2, QSOX2, MRC2, PTGS2, RCN1, CALR, FKBP7, TSPYL1, SLC20A1, LRPAP1, SPC25, UBL5, HLA-C, HDHD3, TNFAIP3, CPD, GALNT5, HLA-E, COL6A3, FKBP14, VIPAS39, TOR1B, GOLM2, CDK4, TGFBI, DNAJB4, RCN2, GALNT2, P4HA1, CLU, TIMP3, P3H4, COL5A1, POGLUT2, SELENOF, CCDC71L, NUDCD2, SPART, CHD8, DNAJC3, CEMIP, ANTXR2, MMP1, MAN1B1, ACOT8, PLOD2, ANKZF1, CST3, HOMER3, TIMP1, APOO, SDF2, MIA3, SLC6A6, PBXIP1, ZNF593

Column: 43018_2022_389_MOESM12_ESM.xlsx-Fig_5d-Fig_5d; 43018_2022_389_MOESM9_ESM.xlsx-Fig_3c-Fig_3c; 43018_2022_389_MOESM9_ESM.xlsx-Fig_3c-Unnamed_16
Genes (26): HSPA5, HSP90B1, PREB, SEC31A, ATF3, ERN1, IGFBP1, EDEM1, PDIA5, EIF2AK3, CCL2, PDIA6, SERP1, ASNS, XBP1, HYOU1, WIPI1, SYVN1, ATF4, DDIT3, CALR, DNAJB9, DNAJC3, HERPUD1, DNAJB11, TSPYL2

Column: 43018_2022_389_MOESM9_ESM.xlsx-Fig_3c-Unnamed_8
Genes (25): ATF4, TSPYL2, WIPI1, ASNS, ERN1, EXOSC1, PPP2R5B, HYOU1, EDEM1, DDIT3, CCL2, ZBTB17, DNAJB11, EIF2AK3, HSP90B1, ATF3, HSPA5, DNAJC3, SYVN1, SSR1, HERPUD1, SULT1A3, EXOSC9, DNAJB9, XBP1
